Paper: PMC12274670
Gene lists read by software from the paper's tables and supplementary files (Rummagene). Names were converted to human gene symbols, whatever the organism studied; row order is not kept.

Column: mmc4.pdf-0-CD68
Genes (14): S100A8, NKG7, EPCAM, SFTPC, TAGLN, KRT19, CD14, DCN, VWF, BGN, CCL5, CXCR4, TSPAN7, C1QA
